Paper: PMC11199460
Source: Rummagene, which extracts columns of genes from supplementary tables. Genes are given as human symbols even where the study used another organism, and not in the table's order.

Column: 13619_2024_Article_196.nxml-Table_1-Substrates
Genes (6): CDK1 FBXO5 IFI27 PIWIL1 PSMF1 ZXDB

Column: 13619_2024_Article_196.nxml-Table_2-Protein
Genes (6): BTRC FBXL17 FBXL4 FBXO22 KDM2A KDM2B
